Gene lists read by software from the paper's tables and supplementary files (Rummagene). Names were converted to human gene symbols, whatever the organism studied; row order is not kept.

Genes (7): CASP10 IL16 IRF5 KLRG1 PTPN22 PTPRT TLR8
Column: v1.xml-Table_1-Name

Paper: PMC3434884
